Source: Rummagene, which extracts columns of genes from supplementary tables. Genes are given as human symbols even where the study used another organism, and not in the table's order.

Genes (21): IL6, TIMP1, ACAN, BMP2, MMP1, NFKB1, IL17A, LIF, BCL2, FRZB, MMP13, ADAMTS5, GREM1, DKK1, STAT3, SOX9, IL4, AXIN2, RUNX2, MMP3, IHH
Column: ijms-23-06527.nxml--Gene_Name
Caption: 30 genes for which the expression levels were reported to alter as OA progressed (**Table 1**)  Genes reported to alter depending on osteoarthritis (OA) pathologyMMP3MMP13ADAMTS5Caspase9BaxBcl-2COL2a1ACANSOX9HIF1αTNFαIL-1βIL-4TGFβCOL1a1BMP2RUNX2COL10a1IHHDKK1FRZBGREM1AXIN2TIMP1IL-6LIFIL-17MMP1NF-kBSTAT3

Paper: PMC9223471
